Paper: PMC7073503
Source: Rummagene, which extracts columns of genes from supplementary tables. Genes are given as human symbols even where the study used another organism, and not in the table's order.

Column: BMRI2020-4791786.nxml--Factor_secreted_by_osteoclasts
Caption: numerous secreted molecules from OCs and explored their potential roles in bone remodeling. In **Table 1**  Summary of osteoclast-secreted factors on bone remodelingOsteoclast-derived enhancing factors of bone formationAfaminBMP6C3aCT-1CTHCR1CXCL16HGFPDGF-BBS1PSLIT3TRAPVesicular RANKWnt10bOsteoclast-derived inhibiting factors of bone formationLIFSema4DSOSTExosomal miR-214-3p
Genes (10): BMP6, C3, CTF1, CXCL16, HGF, LIF, MBTPS1, SLIT3, SOST, TRAP
